Paper: PMC10207344
Source: Rummagene, which extracts columns of genes from supplementary tables. Genes are given as human symbols even where the study used another organism, and not in the table's order.

Column: ci3c00138.nxml--peptide
Caption: B2, B3, ID1, ID2, and ID3, were selected due to their known native structures (**Table 1**)  Peptides Used in This StudyH1H2B1B2B3ID1ID2ID3
Genes (5): ID1, ID2, ID3, PLEKHM1, RLN2
